Paper: PMC9942844 (part 2 of 3)
Gene lists read by software from the paper's tables and supplementary files (Rummagene). Names were converted to human gene symbols, whatever the organism studied; row order is not kept.

Column: pnas.2218118120.sd02.xlsx-aNS_CBX_diffexpr-results_COMMON-GENESYMBOL; pnas.2218118120.sd02.xlsx-aNS_bg7_diffexpr-results_COMMON-GENESYMBOL
Caption: Dataset S02 (XLSX)  Click here for additional data file
Genes (2046): ACOT7, PAICS, ATP2B4, NDUFAF8, XRCC6, WDR1, SGTA, TTC3, GSTK1, ANAPC7, NUPR1, CCNL2, ACKR2, EDEM1, INA, SLCO4A1, DNHD1, RABGAP1L, CHAF1B, SETX, GMNN, IRF2BPL, TMEM150A, XPO6, OAZ1, NFE2L1, TGM2, LENG8, HELLS, MED24, CDKN2C, GIPR, CDC7, SLC25A27, POLA1, AREL1, BCAS1, SLC7A5, BTG3, CALB2, PSMC6, ANO9, ZNF891, SYCP2L, ASPM, LIMCH1, COTL1, TRMT13, MRPL24, SLC71A2, SSH1, APOLD1, ZNF468, CDR2L, NCS1, GLA, AMN1, MAP7, ERF, GALNT1, GPR153, STK35, DMXL1, WRAP53, NUP62, DNAH5, CHCHD6, RAB31, GTF3C1, PLEKHH2, PPIB, WNK2, NPTX1, S100A16, TM7SF2, FOXQ1, GPS1, FLAD1, S100A6, SF3B4, MYL5, GPSM2, KRABD4, NDC80, IPO9, DNAJC3, XRCC2, ERP44, ZNF431, TBC1D9, ZNF518A, SLC35B4, ITPK1, IFT57, CBX5, COPS6, IFRD1, PELP1, TIMM50, TMEM39A, BTAF1, RAD23A, PRMT1, XPO1, MYOF, PTGES3, GPN3, PKP2, TROAP, NUS1, TTC17, CENPK, FEN1, ARPC5, PHLDA2, ATP5MK, NDUFS8, DNAJC8, TCAIM, PPIP5K2, TMEM184A, UBE2T, NTN4, ACSL3, CCT7, GINS1, DHTKD1, SHMT1, TAS2R4, NBEAL2, DHX9, PHLDB2, STARD13, MARCKS, EMG1, ARHGDIA, POLG2, ST14, RAB1B, FBLN1, NOL3, IFT25, MYL12B, ZRANB2, ZNF347, MRGBP, PASK, SMC4, FUNDC2, CDK6, ACLY, SMC1A, CD22, PEA15, PDE6D, APOL6, PPM1G, NDUFAF1, ECM2, PSMA4, SASS6, SLC5A6, BTN3A1, ABCF1, CDCA5, GPD2, SEMA3B, ACER3, ZNF677, HDDC2, PDE7A, PTPN13, CXCL16, TGFBR3, AKAP9, AZIN1, PBK, LDLRAD3, FSCN1, NECTIN2, C8orf33, GTPBP2, UFD1, UQCRC2, VDAC1, KANK2, ILF2, PACSIN3, FBXO33, IGFBP4, HSPH1, EMC3, FASTKD4, SLC44A2, AHNAK2, SLC2A11, TMEM43, DHFR, TTC9, VDR, ECHDC2, EXT2, HSPBP1, ELAC2, MAP3K21, PREP, NBEAL1, ANXA3, CNOT9, ESCO2, EI24, PPP6R1, MECOM, CEP85, RNF8, TLCD3A, GNB1, AP1M1, TNFSF15, CD83, CSF3R, ZNF813, RPAP3, TOR3A, AKT1, EIF3I, DCAF13, UBA2, PIGU, TTF2, CDC23, ZFP82, ACTL6A, VANGL1, ANKRD40, TMPRSS2, EXTL3, SLIRP, TSC22D3, SLC25A5, DLG4, EHD1, PDIA4, TEAD2, VEGFA, GRAMD1B, CARD8, MDH2, PHF6, MRPS15, PIK3R3, FOCAD, BASP1, KIF3C, SKIC3, KLC2, MRPL13, GNA11, ZDBF2, RASSF3, CD55, ANKRD9, INPP4B, PRKDC, MTFR2, IBTK, DYNLT1, NHLRC3, DBN1, FNDC3A, PGM1, ALDH3B1, MGAT4A, UPK2, PLEKHB1, SVEP1, CAPN8, MAP2K1, HACE1, PRR11, EPAS1, MCM5, VEZT, KPNA3, RTRAF, SLC35F2, CHMP4B, PIP4K2C, ARPC2, CROT, SMS, KIF1C, SFRP1, DSTN, STRADA, JMY, IER3, PKM, NLRP1, REPS2, SDC3, PGBD2, NEBL, SF3B3, PTBP1, SPEF2, NDUFAF4, IDUA, GRPEL1, RHOD, AMOT, FBXO9, SREK1, CENPU, ARRDC4, HSP90B1, MICB, CMSS1, TOMM34, EIF4A3, AP2B1, PLCXD3, SEPTIN8, CIT, NUF2, ZNF484, RALGPS2, HDAC8, STARD7, CCNE1, LMNB2, DEPDC1, RBM39, CALM3, GEMIN4, CARHSP1, CATSPER2, SERTAD2, NUP155, TOPBP1, HSPA1B, CKAP2L, NME4, APEH, OGFRL1, TXNIP, IDE, RNF144B, ALDH1A3, ZNF165, THBS3, SLC60A2, ORMDL1, RHEB, AKAP17A, GLCE, PXDN, SORL1, RIOK3, ATP1B1, UBQLN4, SERPINB7, WDR77, DOCK3, GPX8, PITPNM1, FNIP1, KEAP1, CCND3, LETM1, COX7B, CD46, GLE1, PPP1CA, JPT2, OPHN1, PTPN12, ABCB10, ANKHD1-EIF4EBP3, HSBP1, MAN2C1, TMEM11, CBX2, CCPG1, BICD1, NUCB2, SPAG5, IQGAP3, ELOVL6, ADAM19, COX5B, IARS1, ZNF281, OSTC, ACOT11, ATP5PB, JPH2, MTCH2, SLC2A1, ICMT, PLPP5, DRAP1, LASP1NB, EFCAB13, KIF22, KNL1, TOP2A, COX8A, XRCC3, IPO8, CAVIN1, ATP1B3, ANKRD34B, TGM1, ATRX, SH3YL1, RHOBTB3, FAM20B, CDK1, GSPT1, DEPP1, ADGRB2, SPC24, RFX5, ZNF551, SRPX2, BAZ1A, SKP1, ZNF19, BMPR1B, POLR2F, CANX, MLLT1, UHRF1, NDUFS6, DGCR2, ZNRD2, PIGX, OIP5, PPP2R2C, LARS2, PFN1, KIF23, PLEKHS1, TRIM45, ANKRD22, PXN, CALR, FXR2, AMD1, KITLG, ZNF248, ACTN1, CLUH, RGS3, FANCI, EIF3B, GJB3, LUZP1, CDK5RAP3, SLC4A7, MRPL37, SIRPA, CEP55, METAP1, PCK2, TRIM46, POLR2E, PGGHG, NUP205, PPP1R9A, LIN9, GATD1, GEN1, SYK, ZFP36L2, INSIG1, KCTD3, ZNF28, ITFG2, SPATS2L, ZNF304, CENPX, SYNRG, NOLC1, TRANK1, CMTM4, PPIF, PKP3, ASF1B, TCIRG1, NDUFS5, MRPL19, OTUB1, RTCB, NCAPD3, RAD51, AKR1B1, TPI1, FBN1, PGRMC2, MCM4, NEK2, HAUS1, SLC25A36, CYP4F3, DYSF, MCM8, SLC16A8, STK17A, SHOC1, ETV4, CLSPN, UBL3, NCAPD2, SLC1A3, ACO2, RBL2, PDIA6, GSDMB, C1QBP, VSIG10, PELI2, GVQW3, FIGNL1, NUTF2, ALDH6A1, PCIF1, UMPS, NR0B1, ZNF83, PSMD7, MTHFR, BICD2, ANKRD33B, LDLRAD1, PIK3IP1, ABCG2, SLC25A28, LMNB1, PSMD12, ZFAND1, FGD4, CCT5, ACTR1A, TMEM67, PPP2R1A, CENPW, SHCBP1, NAA50, HPS5, UQCRH, SAMD9L, KLHL42, SPRED2, TTN, LRRTM2, CTNNAL1, KLF8, NAE1, PSMC2, ZNF280D, CTSS, PPP1CC, BZW1, LAMP1, SIMC1, GRB2, RFC4, THOC7, EMC8, RPS6KA4, CDCA7, CSTB, ACAP1, CORO1C, GRHL3, FKBP3, TRAPPC3, COG3, GTF3A, HK1, WSB2, HBS1L, AHSA1, DNAJC10, ZWINT, NUCB1, HIP1, PTGFR, TSTD3P, MYL12A, MFSD11, TMEM97, ERBB3, CALCOCO1, RUMY1, TTC39B, CCNI, GLRX3, AP1S3, HMG20B, OAT, CTSV, PHB2, WDR76, TVP23C, SELENOI, HNRNPAB, ANKMY1, GOLGA8B, TOMM22, YBX1, AGO2, NEO1, MIA2, MRPS2, PLXNA3, STRN4, GSTZ1, RPS2, SIGMAR1, ECHS1, OGT, APOBEC3B, CD9, DHX38, NME1, USB1, ANP32A, PSAT1, WNT7B, RHNO1, AMIGO2, PFDN2, FTO, MMP15, B4GALNT3, DUT, IDH3B, RFWD3, MRPL23, AURKA, CNOT1, FBXL19, ZNF845, VAT1, AHCYL1, CACNB3, UBN1, NKTR, KIFC1, REPIN1, USPL1, COASY, LRR1, WDR31, ITM2C, NFS1, CEBPG, C2orf92, GNAZ, ASPH, CTNNA1, ZNF318, OSER1, CALHM2, PSMB6, GOLGB1, STK36, PTK2B, FBXO36, ETF1, NACC1, CBLB, DSCC1, SRGN, ZNF33B, PGP, LRP8, SUV39H2, POLE3, DNAJB11, MCM10, PDHA1, VRK1, COX6C, RAD18, ATXN1, ACOX2, PPL, CCDC191, EDDM13, LRRC59, SACK1D, KRT80, PKD1L2, RP2, HPRT1, ZNF850, CCT3, PRRC1, NAXE, BCKDHB, IKZF2, TPM4, LRIG2, PAK4, ERN1, ANLN, PATJ, CALM1, LUC7L3, GCLC, MAP2K3, POLE, PNRC1, SUCLA2, ZNF367, PRKCA, ZNF880, PLLP, IDH1, SMC2, PTPN11, ALYREF, KARS1, ADGRE2, SEC14L1, SSR1, ELOVL2, TSGA10, NUDT1, MET, MACROH2A1, RUVBL1, TCF20, LBR, DRAM1, POLR2D, PLEKHA6, UCHL1, COXFA4L3, N4BP2L2, APEX2, GAA, ZNF816, TCFL5, UBN2, FGFR1, G6PD, PGAM1, CAPZB, HERPUD1, FBXL20, CYTH3, ANKRD36B, GNB2, WDR62, ABCE1, SAP30L, TIA1, PFKP, LAMA4, ADGRF1, HMGB1, CSE1L, TMEM144, TUBA1B, FASN, CALCOCO2, CXCL8, PMEPA1, HSP90AA1, ANGEL1, SUCLG1, ADGRL1, CDK2AP1, KLHL2, SYNPO, MRPL4, COPG1, TK1, SLITRK6, PRDM1, CDC6, SERP1, ZNF292, GPC1, HSP90AB1, NPC2, ZSCAN23, DUSP6, NDUFAB1, HNRNPA2B1, LSM2, ARHGAP11A, USP14, XPO7, ZNF611, ADAR, HIF1A, SCD5, NOP10, MRNIP, SUSD6, RBBP7, PCMT1, NUP58, CREB3L2, ATP6V1E1, ZNF134, RBM42, MAF1, H2AJ, HCFC1, CASP14, IGFBP3, PNISR, RAB7A, GCLM, MAP1S, CWC27, MBD6, CPD, CYB5A, SNRPD2, RSRP1, HNRNPF, NLRP2, SRP14, EFHC1, ZNF701, NSMF, STX7, ZNF300, U2AF2, KMT2C, SH3BP2, ZFAND6, CCM2, BCR, MUC1, SPG21, PPP1R26, YIPF6, MCU, DHX30, TMEM263, IPO5, ENO1, TXNRD1, MYO1F, TNS4, TXN, MUC16, YIPF5, BLTP2, AARS1, YWHAB, RCOR3, CCND1, RNPEP, GOLGA3, ATIC, CTCF, TTLL12, TENM3, HNRNPH2, AP2M1, FAM161A, TFAM, LTBP4, CTC1, PTPRM, HJURP, SNRNP40, SPCS3, RARRES1, POMP, SDCBP, FGD3, VEZF1, ZNF444, KPNA2, ZNRF3, RPS7, TMEM64, ABCD3, TEX2, MSH6, PARP1, DDIAS, FMNL3, CHLSN, RORC, MPHOSPH6, DDX41, TMEM38B, TAGLN2, UBL4A, DNAH7, NAP1L4, GOLGA8A, CRKL, CPSF3, RBM4, ARMCX3, RANBP1, CHST12, SYNE3, SQOR, EXO1, ZCWPW1, ATPAF1, MYO15B, ORC1, ZBTB3, RBL1, NASP, AKR1C3, YWHAZ, KLF10, TUFM, CCDC124, RNF144A, NCEH1, C1orf35, KNTC1, MNMIP1, SARS1, HMCES, SYNE1, F2R, RTF1, GART, WDR35, SPR, PLAC1, PSMD3, MREG, GABRE, APBB3, C4orf46, FOXP4, MIEN1, SERPINB1, BMAL2, UBAP1, CLTB, TPM3, ATP5F1E, INTS6, RBP5, MCM7, LAS1L, AUNIP, PHIP, NDST1, GLB1L2, MRPL36, SMARCA4, CNP, TUBA1C, USP5, CCNB2, LENG9, UGDH, RNPS1, ABTB3, PRDX2, UBQLN1, WDR82, UBE2L3, CCT2, ANXA2, CDC25B, NXT1, GSE1, PSMB2, SERPINE2, KIF11, NDUFAF5, RAB5C, PLEKHG1, PABPC1L, MORN1, GPR78, MEGF6, BCL2L1, SBK1, CKAP2, FICD, RFC5, YWHAE, THOC3, CENPE, NDUFA12, SNRPF, PRR5L, ARGLU1, RBPMS, CATSPERG, EXOSC6, INO80D, AURKB, NDUFB9, SKP2, EHBP1L1, WBP11, SIRPB2, ZNF107, JPT1, NUP107, DEK, BPIFA1, LOXL1, SHISAL1, ALDH1A1, MCMBP, XBP1, CNN3, DCTPP1, AOPEP, LAMC1, PRKD2, CDCA3, BCL2L12, FNBP4, NIPSNAP2, SF3B2, DDB1, PTPN4, HNRNPM, ZFP91, SERPINB5, CKB, NDUFC1, GSTP1, CKAP5, CACNG8, AGFG2, HSPA14, PSMD2, SEC31A, MSTO1, RANBP9, POPDC3, DNA2, CCNA2, YWHAQ, WDR5, N4BP2, SEL1L, KCNC3, ATP5F1A, FURIN, BACE2, SEC63, DUSP9, ETV5, UNC45A, HMGA1, SPC25, TRIP13, NAA15, BRI3BP, MAML2, MRPS23, FANCD2, CYP4F12, SPP1, SNRPA1, PPP4C, SNRPD1, PLPP3, CFAP44, CRELD1, BRD3, TRAP1, CCNG2, BRCA2, SELENON, FHOD1, MYO1D, ATP5F1B, SYTL1, NUDT15, MTCH1, TUBG1, KCNAB1, KIF4A, RAPGEF1, MGME1, GLO1, SZRD1, NUP153, TM4SF1, CDK2, ZNF615, CIRBP, NRDC, USP1, WDR27, EME2, RAB35, ANXA5, FAM174B, DDX24, STK26, PRELID3B, IRF9, ANKHD1, KRT19, ATG12, RUVBL2, MRPL11, AP1S1, COX4I1, SPDYE1, SNRPG, TMPO, GADD45GIP1, BAZ1B, PJVK, IL4R, AXIN1, NABP1, KCTD9, CRYBG1, HAT1, TUBB, BUD23, TBC1D9B, PSMB3, TRIM66, LIMK1, C11orf24, FAM219A, PSME3, TMSB4X, GIT1, PAQR4, HTATSF1, PLAUR, TRAK1, NFATC4, ORC6, SLC20A1, CLK4, DLGAP5, HPGD, WLS, HOMER3, SPIN3, PDIA3, CENPI, TMEM45B, MCM2, BCAP31, RSF1, CTNNBL1, CMAS, KDM5B, SAMD15, DBI, LIG1, ARPC1A, SLC12A9, LHFPL2, SART3, ZNF600, MYSM1, RALY, TRAM1, DDIT3, SMCHD1, HSF4, FAM241A, NIBAN2, ASNS, GRK2, ZNF449, ANKS6, TMEM183A, TERF2, GINS3, PSMG2, FOXF2, MAD2L1, MAPRE1, MED23, RAB5IF, TAX1BP1, WARS1, STIL, HSPA5, LCP1, MSN, LRPAP1, ILF3, ACTR2, NAA25, GRB10, QPRT, IFT80, CDK14, XPOT, ATP5MG, DCAF15, EPOR, KIF2C, SLC35F5, MIEF1, DIAPH1, MGAT5, ADAM22, ELK3, BUB1B, FIRRM, HDAC3, NIN, DLST, PPFIBP2, UBE2J1, MAP7D1, MAP3K20, TRPV6, ZDHHC17, CRABP2, MAPKAP1, TRAPPC1, C5orf24, PSMC3, SLC35E2B, BLVRA, DDX39A, NECTIN1, EMD, NCAPG2, PAIP2, INCENP, SLC1A4, INO80C, SPDYE5, HINT3, EIF1, DPP3, PCNX4, PPM1K, GOSR2, ZNF618, COL4A2, SDHB, NUP210, TFCP2L1, BCL6, PYCR1, GCC2, DNAJC11, MTMR4, POC1B, SGO2, EPHA2, HSPA8, PLK1, CFL1, PDLIM1, UBE2S, TSLIG3B, SKIL, HTT, ANKRD26, CDKN3, AADAC, DLAT, ZNF320, GOT1, KIF18A, SSB, MDM4, ZNF613, ITPKB, COA7, EIF2B2, NALCN, HSPA1A, ADM2, IKBKB, CCDC14, MDC1, FCHO2, ZNF616, BMF, PRELID1, MTOR, BCLAF3, SHROOM3, TFRC, FNDC3B, ERRFI1, EML1, CCNL1, POLD3, E2F4, NUDT5, CHD6, HDGF, PJA2, PCGF3, NHP2, ATOX1, SUMO3, MBP, DERL2, GSR, FASTKD5, TCP1, ME1, KLHL23, TRMT112, ATG16L2, DCLRE1B, CHEK1, HNRNPL, H1-0, PRPF4, AVPI1, DNAAF9, SAE1, EIF5A, HACD1, SPDL1, PARP2, OFD1, SLC33A1, MYH15, C9orf85, GPCPD1, GOT2, MTCL2, SPRY4, LSM4, TMEM63A, CHMP2A, SP6, TTK, PCNA, UBASH3B, PSMD11, TUBE1, FOXN2, MB, TOP1, ERO1B, CKS1B, SPCS2, BTN3A3, DNMT1, XPC, ATP5MC1, HPCAL1, NUP188, GTF3C5, SERINC2, POGLUT3, PLS3, ZNF655, STMN1, SMPD4, TYMS, SPAG1, ANXA6, AP2S1, TNFRSF21, KATNB1, PPIA, SEC24D, RAD51AP1, GFPT2, IARS2, METTL5, LRRC42, GLRX5, ZFTA, NFYA, MDGA1, CHAF1A, VWDE, HMGB2, POP1, IFNGR1, SERTAD4, METTL9, BCAR3, TDRD7, ATF4, TCF19, ASAP2, CCNF, SOD1, RIMS3, HSPA13, MLF2, POLQ, BLNK, DDX46, COL4A6, ACSL4, PAN2, SAAL1, ELAVL1, SAMD12, GTF3C2, SH3BP4, HTATIP2, ZNF680, FBXO32, TNRC6B, ATM, CYC1, NELFCD, NQO1, FYB1, CADM4, MAGED1, ESPL1, RGL3, FAM32A, BRCA1, AP1B1, CGAS, FTL, PTGR1, KRT18, MASTL, NPR3, CUL1, NDC1, MFN2, AGR2, CARF, LARP1B, ACTN4, UBE2N, DNM1, CDC45, FBXL13, UGGT1, FBXL2, CCAR2, BLVRB, DSN1, GALNT2, ERH, OGDH, PHF19, MFHAS1, CAD, STRBP, FKBP14, WRNIP1, GINS4, AP5M1, TMEM106C, PRDX1, SAFB, TUBB4B, CDCA8, ATAD2, MAGT1, PHB1, NUP93, BRWD1, IL6ST, GET3, KLHDC7B, HSD3B1, S1PR3, CFD, WBP2NL, SLC25A13, MGLL, PANK4, CAPN1, TUBGCP4, AKR1C1, DZIP1, ANP32E, ATP5MC3, CFAP69, MAN1A2, TRIM14, KIF14, S100A14, THAP4, FKBP4, COPS3, PYROXD2, AIFM1, STT3B, ATP2C2, DDX17, CENPA, LSM3, ZKSCAN1, MIS12, LRIF1, MELK, PLXNA2, GPR160, ALDH3A2, ISG20L2, RBM6, AGAP3, PRSS16, SLC44A4, P3H4, RBBP4, HOXB3, WSB1, MON2, TMED7, IGFBP2, E2F2, E2F8, RPA1, GPI, MOSPD2, MKI67, CKS2, SLC35B2, MYL6, PGD, DDX3X, CTSC, NDUFB3, EIF2AK1, BIN1, DYNC1H1, NUDCD1, EFTUD2, TAF1, KCNH2, PSMD14, RMND1, TTYH3, NCAPH, SKIDA1, LYPLA2, DBNDD1, HKDC1, SSR3, ARL4C, DMGDH, YKT6, FARSB, AKAP13, STIP1, CIAO1, MRPS16, NDUFS1, OSBP2, KIF15, KDM1A, RBBP8, CDCA4, CERS2, ARHGEF9, ETFA, WWC1, TNXB, HDAC1, PPP1R18, PDLIM7, PA2G4, PTPRH, ACCS, NELFB, SDC4, TACC3, XRCC5, KMT5B, SEC11C, CCNB1, RUMY4, SDK1, TTL, RRM1, MARVELD1, NEMP1, CBX1, TMEM171, UEVLD, SFN, PTPRS, NOC2L, MPV17L2, ESPN, MTUS1, ATP2A2, SLC39A8, STAT2, MED27, AIF1L, ERAL1, IRS1, KLK5, CEBPB, EFR3B, TWSG1, WBP1, CTNNB1, PSMD1, NDUFA8, TMEM184B, ERI1, BRIX1, RANGAP1, TIMELESS, RDX, VTA1, DNM1L, LMTK2, PDGFC, RACGAP1, NHSL3, CCT6A, HDGFL2, UXS1, GAPDH, SEPTIN9, DBF4, HNRNPK, SAP130, UBE2V2, UFM1, ZNF84, TMC4, PSMA3, H2AX, G3BP2, ATP5MF, SDC1, NCAPG, CYP20A1, ACAT1, LAMA5, CLPTM1, SUMO1, CENPB, ANKRD36, BRD7, MYBL2, GPR161, ZNF91, GGH, G3BP1, RFC2, UBR7, MAPK13, MIA3, SLBP, ZWILCH, LONRF2, TAF4, LAPTM4B, TUG1, TXK, FOSL1, CAP1, PHF13, LAMB2, GCN1, PDAP1, MAL2, PALLD, CCT4, MLPH, CDC25C, LPCAT1, GNAS, TPX2, H2AC6, UQCRFS1, CLK1, GINS2, KRT8, PGAP6, SKA3, MCM6, NSD2, NDUFS2, PRDM10, CA2, PHLPP2, BTG1, COPS7B, SP140L, DNAH1, ATP13A2, WDHD1, PUF60, BID, SLC3A2, CCNE2, HAUS6, UST, STC2, HYOU1, DNAJB1, COLGALT1, NCLN, DHRS3, GALNT10, FOXM1, VPS13B, CTSZ, TIMM23, CBX3, GFPT1, MACROH2A2, MME, PER2, PM20D2, KIF20B, MYO18A, E2F1, SYVN1, HIGD1A, CMIP, TMEM109, ANAPC1, GAL, UBE3C, PLXND1, SLC30A7, YOD1, ARMH1, COX6B1, FOXO6, F2RL1, TAF1D, AP5B1, RECQL4, POMGNT2, PHYKPL, ODF2L, KIF20A, LETMD1, NUDT4, SNRNP70, YWHAH, PRSS23, STRAP, FAM227A, IER5L, PARK7, CRELD2, REC8, TP53INP1, TULP4, KIF27, MGST1, CDC20, NETO2, ATOSA, ROGDI, SERPINE1, PLCG1, USP42, FAM120AOS, HMMR, SSRP1, LASP1, ME2, TCHP, RAD54L, TNFRSF12A, RRM2, SEPHS1, LDHA, CFAP43, MELTF, MMS22L, EFNB2, NEURL1B, TTLL7, SOS1, FAM13B, PTPN1, NUDC, FJX1, CP, TFDP1, CHURC1, JAG1, MRPL28, SLC35A4, DOLK, SLC35A3, S100A11, PSMC4, ENOSF1, CSAD, ACTB, ABCA1, CBR1, UBE2C, TMED10, PLK4, CYBRD1, NCBP3, ECT2, LAMTOR5, TRAF3, GTSE1, WIPI2, PRMT3, MYO19, PTGFRN, PURA, MYCBP, IMPA2, LDLR, CPSF2, INTS3, FBL, CITED2, NFKBIA, TRMO, PAN3, MANF, EEF1A1, TOMM40, TARDBP, FN1, DENND1A, PGAM5, TTLL3, SCD, KIF18B, BARD1, ANXA1, NSUN2, NSFL1C, AHCY, KCNS3, MRPL34, KIAA2013, SLC6A6, PRPS2, FLNA, GPX2, DYNC2H1, CENPN, ZNF432, ERAP1, EFHD2, CHCHD3, DIAPH3, ERCC6L, PHC2, PCYOX1L, UNG, RPS4X, PODXL, IRX3, DOP1B, BRIP1, PEPD, BUB1, MFSD8, DLX3, AKR1B10, GNL2, CENPF, UQCRC1, IRAK1, PFN2, SHANK3, POLD2, EIF3K, PTTG1, GPRC5A, DAB2, TNFSF10, NT5DC2, RAD21, ZNF530, VBP1, BLM, GJC1, ISCA2, MAP2K4, PFKFB3, FADS1, LMBRD1, CDC25A, MTHFD1, HNRNPH1, TSPAN14, CYCS, PEX19, SLC47A1, ABCD1, NF2, DAB2IP, BAG3, ALPK1, S100A10, DTYMK, MRPL49, ESRP1, CDC42EP4, TBC1D16, RNF145, BLACAT1, STK25, BIRC5, ZMYND19, SLC29A4, ZNF581, DTL, PSMC5, SLC28A3, SLC25A39, SECISBP2, LGALS8, PPA1, CBX6, SSBP2, DCK, RIMKLB, NABP2, TIMP2, WDR17, COPS8, TICRR, B4GALT5, MTA2, NUP85, PLEKHA7, BAX, DENND1B, CYRIB, THOP1, RECQL, SAMD1, MAL, ITGA2, AEN, OAS3, ALG2, NFIX, PLEKHF2, AGO3, NUP37, TCOF1, BAP1, PDHB, PAK6, MCM3, TUBGCP3, ABCA12, HNRNPR, NMB, POP5, DNAJB9, TSPAN3, BPIFB1, UBA1, ARHGAP26, SLCO3A1, SLC2A4RG, PFDN1, SUN1, PSMB1, FAM111B, CCDC149, SLC1A5, CENPQ, PHF21A, RAC1, SKAP2, TMEM50B, HACD3, PJA1, FLNC, TOM1L1, ZMYND11, CTPS1, TUBA4A, HEMK1, PIMREG, CS, MAPK9, USP39, USF1, KIAA0930, EZH2, STAT1, BCAT1, CACYBP, ZNF675, HMGB3, HSPA4, SPAG4, OBSCN, CLGN, CFAP20, EIF2AK3, RFC3, ATP5PF, TLR3, FOLR1, GGCT, LMNA, ANKRD52, FH, CIP2A, SCRN1, AGBL2, PTEN, RASSF8, SH3BP1, PUS7L, TOGARAM1, SDF2L1, ALDH3A1, RMI1, GNPDA1, C18orf54, BRAF, NEIL3, FLNB, TNS1, SLC35A5, LSM10, ZNF528, RABL6, SMG5, TRIQK, LDHD, CEP78, VAV2

Column: pnas.2218118120.sd01.pdf-0-Gene_Name
Caption: Dataset S01 (PDF)  Click here for additional data file
Genes (6): ALKBH2, ACTL6B, AIRE, ARID1A, ACTL6A, KDM1A

Column: pnas.2218118120.sd01.pdf-1-Unnamed_3
Caption: Dataset S01 (PDF)  Click here for additional data file
Genes (11): ASH2L, ATRX, ASF1A, ATM, ATR, AURKB, ASH1L, ARID4A, ARID3C, ASXL1, ASF1B

Column: pnas.2218118120.sd01.pdf-2-Unnamed_3
Caption: Dataset S01 (PDF)  Click here for additional data file
Genes (7): BCOR, BAZ2A, BAZ2B, BAZ1A, BAZ1B, BOP1, BMI1

Column: pnas.2218118120.sd01.pdf-3-Unnamed_3
Caption: Dataset S01 (PDF)  Click here for additional data file
Genes (9): BRD4, BRD1, BRD9, BRD2, BPTF, BRAF, BRD8, BRD3, BRD7

Column: pnas.2218118120.sd01.pdf-4-Unnamed_3
Caption: Dataset S01 (PDF)  Click here for additional data file
Genes (6): BRWD3, BRPF3, BTAF1, BRPF1, BRDT, BRWD1

Column: pnas.2218118120.sd01.pdf-5-Unnamed_3
Caption: Dataset S01 (PDF)  Click here for additional data file
Genes (8): CBX5, CBX1, CARM1, CBX6, CBX3, CBX7, CBX4, CBX2

Column: pnas.2218118120.sd01.pdf-6-Unnamed_3
Caption: Dataset S01 (PDF)  Click here for additional data file
Genes (9): CHAF1A, CHAF1B, CHD2, CDYL2, CHD3, CDYL, CHD1L, CHD1, CBX8

Column: pnas.2218118120.sd01.pdf-7-Unnamed_3
Caption: Dataset S01 (PDF)  Click here for additional data file
Genes (8): CHD4, CHRAC1, CHD9, CHD5, CHD6, CITED2, CHD8, CHD7

Column: pnas.2218118120.sd01.pdf-8-Unnamed_3
Caption: Dataset S01 (PDF)  Click here for additional data file
Genes (8): CTNNB1, CREBBP, DNMT1, CTSL, CLOCK, DMAP1, CXXC1, CTCF

Column: pnas.2218118120.sd01.pdf-9-Unnamed_3
Caption: Dataset S01 (PDF)  Click here for additional data file
Genes (8): DOT1L, DNMT3L, DZIP3, DPF3, DNMT3B, DNMT3A, DPF2, DPF1

Column: pnas.2218118120.sd01.pdf-10-Unnamed_3
Caption: Dataset S01 (PDF)  Click here for additional data file
Genes (8): ELP3, EHMT1, EDF1, EPC1, EHMT2, EP300, EED, EP400

Column: pnas.2218118120.sd01.pdf-11-Unnamed_3
Caption: Dataset S01 (PDF)  Click here for additional data file
Genes (8): FKBP1A, MECOM, KDM2B, FBXL19, EZH1, EZH2, KDM2A, EPC2

Column: pnas.2218118120.sd01.pdf-12-Unnamed_3
Caption: Dataset S01 (PDF)  Click here for additional data file
Genes (7): FKBP5, H2AJ, H2AZ2, GON4L, GTF3C4, MACROH2A1, H2AB1

Column: pnas.2218118120.sd01.pdf-13-Unnamed_3
Caption: Dataset S01 (PDF)  Click here for additional data file
Genes (8): H2AZ1, HAT1, H2BW2, HDAC2, HCFC1, HDAC1, HDAC11, HDAC10

Column: pnas.2218118120.sd01.pdf-14-Unnamed_3
Caption: Dataset S01 (PDF)  Click here for additional data file
Genes (8): HDAC6, HDAC3, HDAC9, HDAC7, HDAC4, HELLS, HDAC5, HDAC8

Column: pnas.2218118120.sd01.pdf-15-Unnamed_3
Caption: Dataset S01 (PDF)  Click here for additional data file
Genes (7): HIRA, HMGA1, HMG20B, HLTF, HMGA2, HMGB1, HMGB2

Column: pnas.2218118120.sd01.pdf-16-Unnamed_3
Caption: Dataset S01 (PDF)  Click here for additional data file
Genes (7): HMGN3, ING1, HMGN1, HMGB3, ING3, HMGN2, ING2

Column: pnas.2218118120.sd01.pdf-17-Unnamed_3
Caption: Dataset S01 (PDF)  Click here for additional data file
Genes (8): KDM5D, JARID2, KDM3A, INO80, ING5, ING4, KDM5B, KDM5C

Column: pnas.2218118120.sd01.pdf-18-Unnamed_3
Caption: Dataset S01 (PDF)  Click here for additional data file
Genes (8): JMJD1C, KDM4A, KDM3B, KDM4B, KDM8, KDM4C, KDM4D, JMJD4

Column: pnas.2218118120.sd01.pdf-19-Unnamed_3
Caption: Dataset S01 (PDF)  Click here for additional data file
Genes (8): MBD4, L3MBTL1, MBTD1, MBD3, MBD2, L3MBTL2, JMJD6, MBD1

Column: pnas.2218118120.sd01.pdf-20-Unnamed_3
Caption: Dataset S01 (PDF)  Click here for additional data file
Genes (10): MDC1, MECP2, MIER3, MGMT, METTL8, MIER1, MEN1, MECOM, MIER2, KMT2A

Column: pnas.2218118120.sd01.pdf-21-Unnamed_3
Caption: Dataset S01 (PDF)  Click here for additional data file
Genes (6): KMT2E, MLLT6, MORF4L2, MPHOSPH8, MORF4L1, KMT2C
